Source: Rummagene, which extracts columns of genes from supplementary tables. Genes are given as human symbols even where the study used another organism, and not in the table's order.

Genes (200): ACTB ACTL6A ADAR ALDOA AMBRA1 ANKH AP2M1 ARF4 ARL4C ATG7 ATP10A ATP2A2 ATP2B4 AURKA BGN BLM BUB1 BUB1B BUB3 BUD31 CACNB3 CAPN2 CAPZB CCNA2 CCNB1 CD109 CD55 CDC23 CDC25B CDC42BPA CDC7 CDC73 CDK1 CDK2 CDKN2B CENPW CFL1 CHEK1 CKAP5 CLTC CNNM4 CPD CRABP2 CSNK1A1 CTHRC1 CTNNBL1 CXCR4 DBF4 DDX39A DDX41 DGUOK DHX8 DIAPH1 DNM1L DNM2 DNMT1 DTL DYNC1I2 ECT2 EGLN3 EHF EIF4A3 FN1 FOXM1 G3BP2 GABRP GAPDH GINS1 GIPC1 GOPC GTF2E1 HOXB6 HPSE IK IL1R2 IRAK2 IRF9 ITGA3 ITGB1 KCNK1 KDM5B KIF11 KIF14 KIF15 KIF18A KIF23 KRAS LGALS4 LIMS1 LMO4 LRIG2 LRRC15 LRRC31 LRRN1 MAD2L1 MASTL MCM2 MCM3 MCM4 MCM6 MED1 MED12 MLLT3 MYH9 MYL12B NCBP2 NDRG1 NEDD1 NEK2 NNMT NSDHL PABPC1 PAFAH1B2 PAK1 PARP4 PCNA PGK1 PHF19 PKDCC PKM POLE2 PPP3CA PPP4C PRDM1 PRDM6 PRIM2 PRKAA1 PRKCI PRR5L PSMA3 PSMA4 PSMC4 PSMD14 PSMD2 PSMD4 PTBP3 PTK7 PTTG1IP RAB27B RAB38 RAC1 RACGAP1 RAD21 RAD51 RAE1 RALBP1 RFX5 RIPK3 RPA3 RPN1 RRAS RRM2 RTP4 SAE1 SEM1 SEPTIN9 SERPINH1 SMC2 SMC4 SNRPA SNRPB SP1 SP110 SPTLC2 SRPX2 STIL SULT1C2 TACC3 TFRC TMEM123 TNFAIP6 TNFSF10 TNS4 TOP2A TOPBP1 TP53 TPX2 TRIP13 TRPS1 TTK TUBB TWF2 TXN TYMS UBA1 UBASH3B UBC UBE2I UBE2Z UBR5 VGLL1 WDR1 WDR12 WDR26 WNK1 WNT7A XAF1 XPO1 XRCC5 ZNF207
Column: jciinsight-10-174264-s248.xlsx-Table_S11a-Unnamed_2

Genes (209): ACTB ACTL6A ACTR2 ACTR3 ADAR ADSS2 AFG2A ALDOA ANKLE2 ANLN AP2M1 ARF4 ARPC2 ARPC3 ATP2A2 ATP6V1D ATP6V1E1 AURKA BCL2L1 BORA BUB1 BUB1B BUB3 BUD31 CAPZB CCNA2 CCNB1 CCT5 CDC123 CDC20 CDC23 CDC6 CDC7 CDC73 CDCA8 CDK1 CDK7 CENPE CENPI CENPK CENPL CENPN CENPW CFL1 CHEK1 CHMP2A CIAPIN1 CKAP5 CKS2 CLTC CPSF3 CSNK1A1 CTNNBL1 DBF4 DCTN5 DDX41 DHFR DHX8 DIS3 DNAJC9 DNM2 DR1 DSN1 DTL DTYMK DYNC1I2 ECT2 EFR3A EIF4A3 EIF6 ERCC3 FAM32A FAM91A1 FAR2 FSAF1 GINS1 GINS3 GTF2E1 H2AC6 H2BC21 H2BC5 HAUS8 HMGCR HMGCS1 IK INTS2 ISG20L2 ITGB5 KIF11 KIF18A KIF23 KIF4A KRAS LDHA LGALS9 LSG1 MAD2L1 MASTL MCM10 MCM2 MCM3 MCM4 MCM6 MED12 MTBP MYH9 NAPG NCAPD2 NCAPG NCAPG2 NCAPH NCBP2 NDC80 NDE1 NEDD1 NUF2 NUP107 NUP155 NUP205 NUP85 NUP93 PABPC1 PCNA PGK1 PKM PLK4 POLE2 POLR1F POLR2G PPP4C PRC1 PRPF40A PRR13 PSMA1 PSMA3 PSMA4 PSMA5 PSMB3 PSMC4 PSMD1 PSMD11 PSMD14 PSMD2 PSMD4 PSMD7 PSMD8 PSMG3 PTTG1 RAB10 RAC1 RACGAP1 RAD21 RAD51 RAE1 RAP1B RBBP5 RBBP8 RBM8A RNMT RPA3 RPE RRAGC RRM2 SAE1 SASS6 SKAP2 SMC2 SMC4 SMC6 SMS SNAP23 SNAPC1 SNRPB SNRPD1 SNRPG SPC25 SPDL1 TAF1A TBCB TFRC TIMELESS TOP2A TOPBP1 TPX2 TSG101 TTI2 TTK TUBA1C TUBB TXN TYMS UBA1 UBE2C UBE2I UBE2S USP18 UTP25 UTP6 VRK1 WDHD1 WDR12 WDR26 WNK1 XPO1 XRCC5 ZCCHC9 ZMAT2 ZNF207 ZWINT
Column: jciinsight-10-174264-s248.xlsx-Table_S11a-Unnamed_3

Genes (185): ACTB ACTL6A ACTR2 ACTR3 ADAR AFG2A ALDOA ANKLE2 AP2M1 ARF4 ARPC2 ARPC3 ATP2A2 ATP6V1E1 AURKA BCL2L1 BORA BUB1 BUB1B BUB3 BUD31 CAPZB CCNA2 CCNB1 CCT5 CDC123 CDC20 CDC23 CDC25B CDC7 CDC73 CDCA8 CDK1 CDK2 CENPE CENPK CENPL CENPN CENPW CFL1 CHEK1 CHMP2A CKAP5 CLTC CPSF3 CSNK1A1 CTNNBL1 DBF4 DCTN5 DDX41 DHFR DHX8 DIS3 DNM1L DNM2 DR1 DSN1 DTL DTYMK DYNC1I2 ECT2 EIF4A3 EIF6 ERCC3 FOXM1 FSAF1 GAPDH GINS1 GINS3 GTF2E1 HAUS8 HMGCR HMGCS1 IK INTS2 ISG20L2 KIF11 KIF14 KIF18A KIF23 KRAS MAD2L1 MASTL MCM2 MCM3 MCM4 MCM6 MED1 MED12 MYH9 NAPG NCAPG NCAPG2 NCAPH NCBP2 NDC80 NEDD1 NUF2 NUP107 NUP155 NUP85 NUP93 PABPC1 PCNA PGK1 PKM PLK4 POLE2 POLR1F POLR2G PPP4C PRC1 PRPF40A PSMA1 PSMA3 PSMA4 PSMA5 PSMB3 PSMC4 PSMD1 PSMD11 PSMD14 PSMD2 PSMD4 PSMD7 PSMD8 PSMG3 PTTG1 RAB10 RAC1 RACGAP1 RAD21 RAD51 RAE1 RBBP5 RBM8A RNMT RPA3 RPE RPN1 RRAGC RRM2 SAE1 SASS6 SEM1 SMC2 SMC4 SMC6 SNAP23 SNAPC1 SNRPA SNRPB SNRPD1 SNRPG SP1 SPC25 SPDL1 STIL TAF1A TFRC TIMELESS TOP2A TOPBP1 TPX2 TRIP13 TSG101 TTI2 TTK TUBB TXN TYMS UBA1 UBE2I USP18 VRK1 WDHD1 WDR1 WDR12 WDR26 WNK1 XPO1 XRCC5 ZCCHC9 ZMAT2 ZNF207
Column: jciinsight-10-174264-s248.xlsx-Table_S11a-Unnamed_5

Genes (243): ABCG1 ACTB ACTL6A ACTR2 ACTR3 AFG2A ALDOA ANKLE2 ANLN AP2M1 ARF4 ARPC2 ARPC3 ATP2A2 ATP6V1D ATP6V1E1 AURKA BARD1 BCL2L1 BORA BRCA1 BRCA2 BRIP1 BUB1 BUB1B BUB3 BUD31 CACNB3 CAP1 CAPZB CBX1 CCNA2 CCNB1 CCT5 CDC123 CDC20 CDC23 CDC6 CDC7 CDC73 CDCA8 CDK1 CDK2 CDK7 CENPE CENPI CENPK CENPN CENPW CEP97 CFL1 CHEK1 CHMP2A CHMP5 CIAPIN1 CKAP5 CLTC CNIH4 COG4 CPOX CPSF3 CSNK1A1 CTNNBL1 DBF4 DCTN5 DDX41 DHFR DHX8 DIS3 DNAJC9 DNM1L DNM2 DNMT1 DR1 DSN1 DTL DTYMK DYNC1I2 DYNLL1 ECT2 EIF4A3 EIF6 ELOC ENO1 ERCC3 EXOC1 FAM32A FDPS GAPDH GINS1 GINS3 GTF2E1 GTF2H3 H2BC21 HARS2 HAUS8 HMGCR HMGCS1 IK INTS2 ISG20L2 KDM2A KIF11 KIF14 KIF18A KIF20A KIF23 KIF4A KLF7 KRT8 LIMS1 LSG1 LSM8 MAD2L1 MASTL MCM2 MCM3 MCM4 MCM6 MED1 MED12 MINDY2 MNAT1 MRGBP MRPS35 MTBP NAPG NCAPD2 NCAPG NCAPG2 NCAPH NCBP2 NDC1 NDC80 NEDD1 NMT1 NUF2 NUP107 NUP155 NUP205 NUP85 NUP93 OGFOD1 OIP5 PABPC1 PALB2 PARN PCNA PDCD6IP PGK1 PKM PLK4 POLE2 POLR1F POLR2G PPME1 PPP4C PRC1 PRPF40A PSMA1 PSMA3 PSMA4 PSMA5 PSMB3 PSMC4 PSMD1 PSMD11 PSMD14 PSMD2 PSMD4 PSMD7 PSMD8 PSMG3 RAC1 RACGAP1 RAD21 RAD51 RAE1 RBBP5 RBBP8 RBM8A REXO2 RNMT RPA3 RPE RPN1 RRM2 SAE1 SASS6 SDC1 SEM1 SINHCAF SLC16A5 SLC39A10 SMAGP SMC2 SMC4 SMC6 SNAPC1 SNRPB SNRPD1 SNRPG SPC25 SPDL1 STIL TACC3 TBCB TEAD3 TFRC TIMELESS TLCD1 TMSB10 TOP2A TOPBP1 TPI1 TPX2 TSG101 TTF2 TTI2 TTK TUBA1C TUBB TXN UBA1 UBC UBE2I UBE2Z UBR5 UTP6 UXS1 VEZT VPS41 WDHD1 WDR1 WDR12 WDR26 WNK1 XPO1 XRCC5 ZCCHC9 ZMAT2 ZNF207 ZWINT
Column: jciinsight-10-174264-s248.xlsx-Table_S11a-Unnamed_7

Genes (970): ABCA12 ABCA13 ABCC1 ABCC3 ABCC5 ABCG1 ABI1 ABR ABTB2 ACAP2 ACP5 ACSL3 ACTA2 ACTB ACTL6A ACVR1 ADAM17 ADAR ADCY7 ADGRE5 ADGRF1 ADM ADORA2B AFG2A AGFG1 AGPAT5 AGR2 AHR ALDOA ALOX5 ALOX5AP ALPK2 ALS2 AMBRA1 AMIGO2 ANKH ANKLE2 ANKRD27 ANKRD50 ANO1 ANTXR1 ANTXR2 AP2M1 AP3M2 APAF1 ARAP3 ARF4 ARF6 ARHGAP11A ARHGAP21 ARHGAP26 ARHGAP42 ARL14 ARL4C ARL8B ARL9 ARPC1B ASAP1 ASAP2 ASPH ASPHD2 ATG16L1 ATG7 ATIC ATL3 ATP10A ATP10B ATP11A ATP11B ATP2A2 ATP2B4 ATP2C1 ATP2C2 ATP7A AURKA AXL B2M BARD1 BATF BAX BAZ1A BCAR3 BCL2L1 BGN BHLHE40 BHLHE41 BIRC3 BLM BLZF1 BMAL2 BMP4 BMPR2 BPGM BRCA1 BRCA2 BRIP1 BTBD1 BUB1 BUB1B BUB3 BUD31 C4BPB CA9 CACNB3 CALD1 CAMK2G CAMK2N1 CANT1 CAPN1 CAPN2 CAPRIN2 CAPZB CARD11 CASK CBFB CBLC CBX1 CBX3 CCNA2 CCNB1 CCNB2 CCNE1 CCNG2 CD109 CD276 CD2AP CD300A CD300LF CD55 CDA CDC20 CDC23 CDC25B CDC25C CDC42BPA CDC42BPB CDC6 CDC7 CDC73 CDCP1 CDH11 CDH17 CDH2 CDH3 CDK1 CDK2 CDK7 CDKN2B CDKN3 CDYL CDYL2 CEACAM1 CEACAM5 CEACAM6 CELSR1 CENPE CENPW CETN2 CFL1 CHEK1 CHM CHML CKAP5 CKS1B CLDN18 CLDN4 CLEC5A CLEC7A CLRN3 CLTC CMKLR2 CNNM4 CNOT6 CNOT8 COL10A1 COL11A1 COL12A1 COL16A1 COL17A1 COL1A1 COL22A1 COL24A1 COL3A1 COL4A1 COL4A2 COL5A1 COL5A2 COL6A3 COL7A1 COL8A1 COL8A2 COPS7A CORO1C CORO2A CP CPA6 CPD CPPED1 CRABP2 CSNK1A1 CSTF2 CTHRC1 CTNNBL1 CTSB CTSD CTSV CXCL5 CXCL8 CXCR4 CYP27C1 CYP2C18 CYP2C9 CYP2S1 CYP4F3 DAPP1 DBF4 DCP2 DDX39A DDX41 DDX60 DDX60L DENND3 DEPDC1B DGKH DGKI DGUOK DHFR DHRS9 DHX35 DHX8 DIAPH1 DIO2 DKK1 DLG1 DLG5 DNASE1L1 DNM1L DNM2 DNMT1 DOCK9 DOK4 DRAM1 DSG3 DTL DTX3L DUOX2 DUSP10 DUSP11 DUSP6 DUSP7 DYNC1I2 DYNC2I1 E2F3 E2F7 E2F8 ECM1 ECT2 EDNRA EFNB2 EGLN3 EHF EIF2AK2 EIF4A3 EIF4G3 EIF5A2 EIPR1 ELF3 ELF4 ELK3 ENC1 ENO1 ENO2 ENOX1 EPB41L1 EPHA2 EPHA4 EPSTI1 EPYC ERBB2 ERCC3 ERCC6L EREG ERI1 ETV1 EZH2 F2R FABP3 FADD FAM91A1 FANCA FANCD2 FANCI FANK1 FAP FAS FBXO32 FCHO2 FERMT1 FERMT3 FGD5 FGD6 FHOD3 FIGNL1 FKBP10 FKBP14 FKBP9 FLNA FMR1 FN1 FNDC3B FOXF2 FOXL1 FOXM1 FOXQ1 FRK FRMD5 FRMD6 FRYL FXYD3 FXYD5 G3BP2 GABRP GAPDH GATA3 GBP2 GDPD3 GEN1 GINS1 GINS3 GIPC1 GJB2 GJB3 GJB6 GLI2 GLI3 GMIP GNA15 GNAI2 GNAI3 GNB4 GNE GOPC GPR35 GPR68 GPR87 GPRC5A GPSM2 GRHL1 GSK3B GSTO1 GTF2E1 GTF2H3 GTF2IRD1 H1-5 H2BC5 HAVCR1 HAVCR2 HDAC1 HDGF HECW1 HELLS HENMT1 HERC6 HIP1 HK1 HK2 HKDC1 HMGB2 HMGCR HNRNPAB HOXA13 HOXB2 HOXB3 HOXB5 HOXB6 HOXB7 HOXB9 HOXC9 HPGD HPSE HRH1 HS3ST1 HS3ST3A1 HSD17B6 HSP90AA1 HSPB1 ID1 ID3 IDH1 IFIH1 IFNGR2 IGF2BP2 IGF2BP3 IK IKBKE IKZF2 IL1R2 IL1RAP IL2RA INPP4B INPP5F IQGAP1 IRAK2 IRAK3 IRF1 IRF6 IRF9 IRS1 ISG15 ITCH ITGA11 ITGA2 ITGA3 ITGA5 ITGA6 ITGAV ITGB1 ITGB2 ITGB4 ITGB5 IVNS1ABP JUP KCND2 KCNE3 KCNJ2 KCNK1 KCNN4 KCTD10 KCTD11 KCTD5 KDM1B KDM2A KDM5B KERA KIAA1549L KIF11 KIF13B KIF14 KIF15 KIF18A KIF20A KIF23 KIF26B KIF2C KIF4A KLF5 KLF7 KLHL3 KLHL6 KLK10 KPNA1 KPNA2 KPNA3 KPNA4 KRAS KRT18 L3MBTL3 LAMA3 LAMP5 LASP1 LCN2 LDHA LEF1 LEO1 LETM2 LGALS1 LGALS3 LGALS4 LGALS9 LGR5 LIF LIMK2 LIMS1 LMNB2 LMO4 LMO7 LOX LOXL2 LPAR5 LPP LRIG2 LRP10 LRP8 LRRC1 LRRC15 LRRC31 LRRC8A LRRN1 LSG1 LY6E LYN LYPD3 LYZ MACROH2A1 MAD2L1 MAGED2 MAL2 MAP2K1 MAP3K2 MAP4K4 MAP4K5 MAPK14 MAPK6 MARCO MASTL MATN3 MBOAT1 MBOAT2 MCM10 MCM2 MCM3 MCM4 MCM6 MCM8 MED1 MED12 MELK MELTF MET MFGE8 MFHAS1 MIB1 MICA MLKL MLLT3 MMP14 MMP7 MMP9 MNAT1 MPZL1 MPZL2 MPZL3 MR1 MREG MSH2 MSLN MSN MST1R MSX2 MTMR11 MTMR2 MUC1 MUC13 MUC20 MUC4 MUC5B MX1 MXD1 MYD88 MYH9 MYL12A MYL12B MYO9A NAB1 NADSYN1 NAPG NBEAL2 NCBP2 NCK1 NCOA3 NDRG1 NECTIN4 NEDD1 NEIL3 NEK2 NEK6 NET1 NFE2L1 NINJ2 NKIRAS2 NMU NNMT NOX4 NPC1 NPR3 NR1I2 NR2C1 NRP2 NSDHL NSUN2 NT5E NUAK1 NUMB NUP37 OASL OGFOD1 OLFML2B OLR1 OPN3 ORC2 OSMR OXSR1 P2RY2 P3H1 PABIR2 PABPC1 PAFAH1B2 PAK1 PAK2 PALB2 PARP12 PARP14 PARP3 PARP4 PARP9 PBK PCDH7 PCGF3 PCNA PCTP PDE10A PDPN PDZK1IP1 PEA15 PFKP PGK1 PHF14 PHF19 PHLDA2 PIK3C2B PKDCC PKIA PKM PKP3 PLAG1 PLAT PLAU PLK4 PLOD2 PLOD3 PLS1 PLS3 PLXDC1 PLXNA1 PLXNA3 PLXNC1 PMEPA1 PML POC1B PODNL1 POFUT4 POLB POLE2 POLQ PON2 PPARG PPME1 PPP3CA PPP3R1 PPP4C PPP4R1 PRDM1 PRDM6 PRDX1 PRIM2 PRKAA1 PRKCD PRKCI PRR5L PRRG4 PRRX1 PSCA PSEN1 PSMA3 PSMA4 PSMB9 PSMC4 PSMD14 PSMD2 PSMD4 PSPC1 PTBP3 PTGER2 PTGES PTGS2 PTK6 PTK7 PTPN1 PTPN12 PTPN14 PTPRE PTTG1 PTTG1IP PXDN PYGB RAB10 RAB11A RAB12 RAB22A RAB25 RAB27B RAB31 RAB38 RAB3GAP2 RAB42 RABGAP1L RAC1 RAC2 RACGAP1 RAD18 RAD21 RAD51 RAD54B RAD54L RAE1 RALA RALB RALBP1 RAP1B RAP2B RASA1 RASA2 RASA3 RASAL2 RASGRF2 RBBP5 RBBP8 RBM41 RBMS2 RELA RELB RFX5 RHOC RIF1 RIGI RIN2 RIPK2 RIPK3 RIT1 RLIM RNASEL RND3 RNF213 RNMT RPA3 RPN1 RRAD RRAGC RRAS RRM2 RTP4 RUNX2 S100A11 S100A14 S100A16 S100A2 SACK1H SAE1 SAT1 SDC1 SDR16C5 SEM1 SEMA3C SEPTIN9 SERPINA1 SERPINB2 SERPINB3 SERPINB5 SERPINB7 SERPINB9 SERPINH1 SFN SFR1 SFRP2 SFT2D2 SFXN1 SGMS2 SH2D4A SHCBP1 SHISA2 SIM2 SKIL SLAMF8 SLC12A7 SLC16A5 SLC16A6 SLC1A1 SLC22A3 SLC25A13 SLC2A1 SLC2A3 SLC38A6 SLC39A1 SLC39A10 SLC39A11 SLC44A4 SLC4A11 SLC7A11 SLC7A7 SLC9A1 SLCO1B3 SLCO4A1 SLK SLPI SMAD3 SMARCA4 SMC2 SMC4 SMURF1 SMYD3 SNRPA SNRPB SORD SOX4 SP1 SP100 SP110 SP140L SPAG1 SPAST SPECC1 SPINT2 SPRR1B SPRY4 SPTLC2 SQLE SRD5A3 SRGAP2 SRPX2 STARD4 STAT1 STAT2 STAT6 STC1 STEAP1 STIL STK10 STK24 STK26 STK3 STK31 STK38 STK38L STK39 STK4 STX7 STYK1 SUCNR1 SULF2 SULT1C2 SUMO1 SUSD1 TACC3 TACSTD2 TANC2 TAOK3 TAP1 TAP2 TAX1BP1 TBC1D2 TBK1 TBL1XR1 TCF7L2 TDRD7 TDRKH TEAD3 TEC TFAP2A TFEC TFPI TFRC TGFB1 TGFB1I1 TGFB2 TGFBR1 TGIF1 TGM2 THBS2 TIAM2 TIGAR TLCD1 TM2D2 TMEM123 TMEM141 TMEM171 TMEM184B TMEM44 TMPRSS3 TMPRSS4 TNFAIP6 TNFRSF10A TNFRSF10B TNFRSF11B TNFRSF21 TNFSF10 TNFSF4 TNIK TNS4 TOP2A TOPBP1 TP53 TPI1 TPM2 TPM4 TPX2 TRADD TREM1 TRIB2 TRIM29 TRIO TRIP10 TRIP12 TRIP13 TRPS1 TSC22D1 TSPAN5 TSPAN8 TTC7A TTC9 TTC9C TTF2 TTK TUBB TWF2 TWIST1 TXN TXNRD1 TYMS UBA1 UBA6 UBAC2 UBASH3B UBC UBE2A UBE2C UBE2D1 UBE2I UBE2K UBE2S UBE2T UBE2Z UBR5 UHMK1 UNC5B USP14 USP6NL VANGL1 VAV1 VCAN VDR VGLL1 VNN1 VRK1 VSIG1 VSIG2 VSNL1 WDHD1 WDR1 WDR12 WDR26 WNK1 WNT2 WNT5A WNT7A XAF1 XPO1 XRCC4 XRCC5 YAP1 YWHAB YWHAZ ZBTB1 ZC3HAV1 ZDHHC20 ZFHX4 ZMPSTE24 ZMYND8 ZNF207 ZNF217 ZWINT
Column: jciinsight-10-174264-s248.xlsx-Table_S11a-Unnamed_9

Genes (335): ACTB ADAM9 ADM ADSS2 AHSA1 ALDOA AMIGO2 ANKRD27 ANLN ANXA2 AP2B1 APOL1 ARF6 ARL6IP6 ARPC2 ARPC3 ARPC5L ASAP2 ASPH ASPM ATAD2 ATL3 ATP2C1 AURKA B4GALT5 BARD1 BAX BCAR3 BLM BMAL2 BPNT1 BRCA1 BRIP1 BTBD10 BUB1 BUB1B BUD31 BZW1 CAPRIN2 CAPZA1 CBX3 CCNA2 CCNB1 CCNB2 CCNE1 CD109 CDA CDC20 CDC6 CDC7 CDCA4 CDH3 CDK1 CDKN3 CELSR1 CENPE CENPF CENPI CENPK CENPN CEP55 CFL1 CHEK1 CKAP2 CKAP5 CKS1B CKS2 CLIC3 CNIH4 CNOT6 COL7A1 CORO2A CPAP CPOX CRABP2 CSTB CSTF2 CXorf38 DEPDC1 DEPDC1B DHCR7 DHX8 DIAPH3 DIP2B DKK1 DLGAP5 DNAJA4 DNAJC9 DNASE1L1 DNM1L DNMT1 DPY19L1 DSN1 DTL DUSP11 E2F7 E2F8 ECT2 EFNB2 EGLN3 EIF2AK2 EIF4A3 ENO1 ENO2 EPHX4 ERCC6L FADD FANCA FANCD2 FANCI FAR2 FBXO45 FHDC1 FIRRM FMN1 FOXM1 FRMD5 FSCN1 GAPDH GINS3 GJB3 GJB6 GPRC5A GPSM2 GSTO1 GTF2H3 GYS1 H1-5 H2AC6 H2BC21 H2BC5 HAVCR1 HCCS HDGF HDIP1 HELLS HK2 HMGB2 HMMR HNRNPAB HPGD HRH1 HTATIP2 IFITM1 IFT56 IGF2BP2 IL1A IL1RAP IRAK2 ISG15 ITCH ITGA2 ITGA3 KCNN4 KCTD5 KIF11 KIF15 KIF18A KIF20A KIF23 KIF2C KIF4A KLF5 KPNA2 KPNA4 KYNU LAMB3 LDHA LEMD1 LETM2 LMNB1 LMNB2 LPCAT1 MAD2L1 MALL MAP2K1 MAP4K4 MAPK6 MASTL MBOAT2 MCM10 MCM2 MCM4 MCM6 METTL8 MFSD6 MKI67 MNAT1 MOCOS MPHOSPH6 MTBP MXD1 NAB1 NAP1L4 NCAPD2 NCAPG NCAPG2 NCAPH NCBP2 NDE1 NDRG1 NEK2 NETO2 NMT1 NMU NPC1 NQO1 NSDHL NT5E NUF2 NUP205 NUSAP1 OAS3 OASL OGFOD1 OPN3 OSBPL10 P2RY2 PAICS PANX1 PATL1 PCSK6 PDCD10 PFKP PGK1 PHACTR3 PHF19 PLK4 PMAIP1 POLE2 POLQ PON2 PPFIA1 PPME1 PRKCI PRR13 PSMA4 PSMD1 PSMD11 PSMD14 PSMD2 PSMD7 PTGES PTGES3 PTGS2 PTK6 PTPRE PTTG1 RAB10 RAB11A RAB38 RAC1 RACGAP1 RAD21 RAD51AP1 RAD54L RALA RALBP1 REEP3 RHOF RNF145 RNF149 RPE RPL39L RTKN2 S100A10 S100A11 S100A16 S100A4 SACK1D SAE1 SASS6 SFXN1 SHCBP1 SLC16A1 SLC16A5 SLC2A1 SLC5A3 SLCO4A1 SLFN13 SMC4 SMS SNRPB SNRPD1 SNRPG SPAG5 SPIN4 SPOCD1 ST6GALNAC1 STAMBPL1 STARD4 STMN1 SUN1 TAF1A TAP1 TBL1XR1 TFAP2A TGFBI TIMELESS TMCC1 TMEM44 TMOD3 TMSB10 TNS4 TOP2A TOP6BL TPD52L2 TPI1 TPX2 TRIM59 TRIP13 TSPAN1 TSPAN5 TUBA1C TXNDC9 TYMS UBA6 UBE2A UBE2C UBE2K UBE2S UBE2T UEVLD UPP1 USP18 VASP WDHD1 XPO1 YOD1 YWHAB YWHAZ ZDHHC20 ZNF185 ZNRF1 ZWINT
Column: jciinsight-10-174264-s248.xlsx-Table_S12-Table_S12_High_priority_targets_based_on_low_expression_in_normal_pancreas_correlation_with_high_proliferation_and_poor_prognosis

Genes (449): ACTB ACTL6A ACTR2 ACTR3 ADAM9 ADAR ADM ADSS2 AFG2A AHSA1 ALDOA AMIGO2 ANKLE2 ANKRD27 ANLN ANXA2 AP2B1 AP2M1 APOL1 ARF4 ARF6 ARL6IP6 ARPC2 ARPC3 ARPC5L ASAP2 ASPH ASPM ATAD2 ATL3 ATP2A2 ATP2C1 ATP6V1E1 AURKA B4GALT5 BARD1 BAX BCAR3 BCL2L1 BLM BMAL2 BORA BPNT1 BRCA1 BRIP1 BTBD10 BUB1 BUB1B BUB3 BUD31 BZW1 CAPRIN2 CAPZA1 CAPZB CBX3 CCNA2 CCNB1 CCNB2 CCNE1 CCT5 CD109 CDA CDC123 CDC20 CDC23 CDC25B CDC6 CDC7 CDC73 CDCA4 CDCA8 CDH3 CDK1 CDK2 CDKN3 CELSR1 CENPE CENPF CENPI CENPK CENPL CENPN CENPW CEP55 CFL1 CHEK1 CHMP2A CKAP2 CKAP5 CKS1B CKS2 CLIC3 CLTC CNIH4 CNOT6 COL7A1 CORO2A CPAP CPOX CPSF3 CRABP2 CSNK1A1 CSTB CSTF2 CTNNBL1 CXorf38 DBF4 DCTN5 DDX41 DEPDC1 DEPDC1B DHCR7 DHFR DHX8 DIAPH3 DIP2B DIS3 DKK1 DLGAP5 DNAJA4 DNAJC9 DNASE1L1 DNM1L DNM2 DNMT1 DPY19L1 DR1 DSN1 DTL DTYMK DUSP11 DYNC1I2 E2F7 E2F8 ECT2 EFNB2 EGLN3 EIF2AK2 EIF4A3 EIF6 ENO1 ENO2 EPHX4 ERCC3 ERCC6L FADD FANCA FANCD2 FANCI FAR2 FBXO45 FHDC1 FIRRM FMN1 FOXM1 FRMD5 FSAF1 FSCN1 GAPDH GINS1 GINS3 GJB3 GJB6 GPRC5A GPSM2 GSTO1 GTF2E1 GTF2H3 GYS1 H1-5 H2AC6 H2BC21 H2BC5 HAUS8 HAVCR1 HCCS HDGF HDIP1 HELLS HK2 HMGB2 HMGCR HMGCS1 HMMR HNRNPAB HPGD HRH1 HTATIP2 IFITM1 IFT56 IGF2BP2 IK IL1A IL1RAP INTS2 IRAK2 ISG15 ISG20L2 ITCH ITGA2 ITGA3 KCNN4 KCTD5 KIF11 KIF14 KIF15 KIF18A KIF20A KIF23 KIF2C KIF4A KLF5 KPNA2 KPNA4 KRAS KYNU LAMB3 LDHA LEMD1 LETM2 LMNB1 LMNB2 LPCAT1 MAD2L1 MALL MAP2K1 MAP4K4 MAPK6 MASTL MBOAT2 MCM10 MCM2 MCM3 MCM4 MCM6 MED1 MED12 METTL8 MFSD6 MKI67 MNAT1 MOCOS MPHOSPH6 MTBP MXD1 MYH9 NAB1 NAP1L4 NAPG NCAPD2 NCAPG NCAPG2 NCAPH NCBP2 NDC80 NDE1 NDRG1 NEDD1 NEK2 NETO2 NMT1 NMU NPC1 NQO1 NSDHL NT5E NUF2 NUP107 NUP155 NUP205 NUP85 NUP93 NUSAP1 OAS3 OASL OGFOD1 OPN3 OSBPL10 P2RY2 PABPC1 PAICS PANX1 PATL1 PCNA PCSK6 PDCD10 PFKP PGK1 PHACTR3 PHF19 PKM PLK4 PMAIP1 POLE2 POLQ POLR1F POLR2G PON2 PPFIA1 PPME1 PPP4C PRC1 PRKCI PRPF40A PRR13 PSMA1 PSMA3 PSMA4 PSMA5 PSMB3 PSMC4 PSMD1 PSMD11 PSMD14 PSMD2 PSMD4 PSMD7 PSMD8 PSMG3 PTGES PTGES3 PTGS2 PTK6 PTPRE PTTG1 RAB10 RAB11A RAB38 RAC1 RACGAP1 RAD21 RAD51 RAD51AP1 RAD54L RAE1 RALA RALBP1 RBBP5 RBM8A REEP3 RHOF RNF145 RNF149 RNMT RPA3 RPE RPL39L RPN1 RRAGC RRM2 RTKN2 S100A10 S100A11 S100A16 S100A4 SACK1D SAE1 SASS6 SEM1 SFXN1 SHCBP1 SLC16A1 SLC16A5 SLC2A1 SLC5A3 SLCO4A1 SLFN13 SMC2 SMC4 SMC6 SMS SNAP23 SNAPC1 SNRPA SNRPB SNRPD1 SNRPG SP1 SPAG5 SPC25 SPDL1 SPIN4 SPOCD1 ST6GALNAC1 STAMBPL1 STARD4 STIL STMN1 SUN1 TAF1A TAP1 TBL1XR1 TFAP2A TFRC TGFBI TIMELESS TMCC1 TMEM44 TMOD3 TMSB10 TNS4 TOP2A TOP6BL TOPBP1 TPD52L2 TPI1 TPX2 TRIM59 TRIP13 TSG101 TSPAN1 TSPAN5 TTI2 TTK TUBA1C TUBB TXN TXNDC9 TYMS UBA1 UBA6 UBE2A UBE2C UBE2I UBE2K UBE2S UBE2T UEVLD UPP1 USP18 VASP VRK1 WDHD1 WDR1 WDR12 WDR26 WNK1 XPO1 XRCC5 YOD1 YWHAB YWHAZ ZCCHC9 ZDHHC20 ZMAT2 ZNF185 ZNF207 ZNRF1 ZWINT
Column: jciinsight-10-174264-s248.xlsx-Table_S13-Table_S13_Consistent_genes_of_high_priority

Paper: PMC11949049 (part 12 of 12)
